Gene lists read by software from the paper's tables and supplementary files (Rummagene). Names were converted to human gene symbols, whatever the organism studied; row order is not kept.

Genes (16): POLR1C, SRP54, NOP2, DBT, HSPG2, SNRNP200, FGD6, DDB1, IPO5, UTP20, VPS8, FLNB, EIF3A, SND1, DHRS7B, PHB1
Column: bsr-44-bsr20231186.nxml-Table_4-Protein_names

Genes (15): CYB5R3, PSMB5, ARPC5, CAPZA2, OSBPL3, LMF2, EZR, UQCRC2, MED20, FTL, PEX11B, CENPU, TALDO1, YWHAB, SLC25A4
Column: bsr-44-bsr20231186.nxml-Table_4-Protein_names_1

Genes (5): FLNB, POLR1C, SNRNP200, ARPC5, IPO5
Column: BSR-2023-1186_supp.pdf-13-Gene_names

Genes (25): SND1, EZR, VPS8, MED20, UQCRC2, PEX11B, NOP2, SLC25A4, CYB5R3, CENPU, SRP54, DBT, CAPZA2, DHRS7B, PSMB5, FTL, TALDO1, YWHAB, PHB1, HSPG2, EIF3A, DDB1, OSBPL3, LMF2, FGD6
Column: BSR-2023-1186_supp.pdf-14-UTP20

Paper: PMC10932744
